Paper: PMC12072478
Source: Rummagene, which extracts columns of genes from supplementary tables. Genes are given as human symbols even where the study used another organism, and not in the table's order.

Column: ijms-26-04310.nxml-Table_1-Approved_Symbol
Genes (8): ABCA3 ABCB1 ABCB4 ABCB5 ABCC1 ABCC2 ABCE1 ABCG2

Column: ijms-26-04310.nxml-Table_1-Alias_Symbol
Genes (9): ABCA3 ABCB10 ABCB4 ABCB5 ABCC3 ABCC5 ABCE1 ABCG1 ABCG2

Column: ijms-26-04310.nxml-Table_2-Approved_Symbol
Genes (22): SLC16A3 SLC1A5 SLC22A16 SLC22A3 SLC22A4 SLC22A5 SLC25A32 SLC2A1 SLC2A13 SLC2A2 SLC2A3 SLC2A4 SLC38A1 SLC3A2 SLC5A1 SLC7A11 SLC7A5 SLCO1A2 SLCO1B3 SLCO2A1 SLCO2B1 XPR1
